Gene lists read by software from the paper's tables and supplementary files (Rummagene). Names were converted to human gene symbols, whatever the organism studied; row order is not kept.

Genes (5): FOXO3, FGF21, CLOCK, BMAL1, SIRT1
Column: 41380_2025_Article_3123.nxml-Table_2-Gene

Paper: PMC12532716
